Gene lists read by software from the paper's tables and supplementary files (Rummagene). Names were converted to human gene symbols, whatever the organism studied; row order is not kept.

Genes (20): SELE LEP TNFRSF1A MMP14 SMAD3 MMP1 YWHAZ TGFBR1 SOCS3 PTEN MDM2 ADAM17 CCL2 IL17A HSP90AB1 CASP3 CDH5 FOXP3 CDKN2A PTGS2
Column: APJCP-21-2751.nxml--Gene_Symbol
Caption: correlation coefficient (Supplementary Table 2). COMPARE analysis revealed 1249 genes regulated by brazilin (Supplementary **Table 3**)  Top 20 Hub Genes Based on Highest Score Degree, Analyzed by CytoHubbaPTENCASP3PTGS2CCL2LEPIL17ASMAD3TNFRSF1ASOCS3FOXP3MMP1CDKN2ACDH5SELEHSP90AB1TGFBR1MDM2MMP14YWHAZADAM17

Paper: PMC7779440
